Paper: PMC4439253
Gene lists read by software from the paper's tables and supplementary files (Rummagene). Names were converted to human gene symbols, whatever the organism studied; row order is not kept.

Column: v1.xml-Table_1-Gene_1
Genes (8): IL4R, PRKAG3, IL4, C5, AMPD2, IL6, CRP, PRKAA2

Column: v1.xml-Table_1-Gene_2
Genes (8): CD14, AMPD1, NOS3, ADRB2, CCR5, TCF7L2, SCNN1A, CRP

Column: v1.xml-Table_1-Gene_3
Genes (7): GPR180, SORT1, MS4A2, SORCS3, PTPN1, FEM1B, GCG
